Paper: PMC4359236
Source: Rummagene, which extracts columns of genes from supplementary tables. Genes are given as human symbols even where the study used another organism, and not in the table's order.

Column: oncotarget-06-1327-s002.xlsx-Sheet1-Hugo_Symbol
Caption: characteristics for patients diagnosed by total hysterectomy included in this study is presented in **Supplementary Table S1**
Genes (565): ABCA7, ABCC1, ABCD2, ACBD4, ACE, ACSBG2, ACSM1, ADAM15, ADAMTS2, ADAP2, ADGRD1, ADGRG4, AFAP1L2, AFF2, AGAP2, AGPAT2, AKAP9, AKNA, AKR1C2, ALDH1L1, AMY2A, ANAPC2, ANOS1, ANP32A, AOAH, APBA2, APOC2, ARC, ARHGAP17, ARHGAP24, ARHGAP30, ARHGAP32, ARHGAP35, ARHGAP4, ARID1A, ARID1B, ARSB, ASCC3, ATOSA, ATP11C, ATP12A, ATP1A1, ATP2C2, ATXN2L, B3GNT8, BAG5, BAZ2B, BCKDK, BCORL1, BEX2, BLTP3B, BMP8B, BMS1, BRCA2, BRIP1, BSN, C16orf90, C1QTNF2, C9orf85, CACNA1S, CACNG7, CALM1, CAMK2G, CAPN5, CAPZA1, CC2D1B, CCBE1, CCDC116, CCDC190, CCNG1, CCT2, CCT6B, CD109, CD300LB, CDC42BPA, CDC42BPG, CDCP1, CDH12, CDH23, CDV3, CEACAM7, CENPF, CEP170, CFAP74, CFLAR, CHD5, CHMP2A, CHRNA2, CIART, CIITA, CILP2, CLDN16, CLDN7, CLEC18C, CMTM3, CNTN1, CNTNAP2, COL1A2, COL20A1, COL4A5, COL6A3, COL7A1, COQ8B, CORO1C, CORO7, CORT, CRLF1, CSH1, CT45A5, CTAG2, CTCF, CTDSP1, CX3CL1, CYP2S1, DAPK1, DCTN3, DDX3X, DDX59, DEPDC7, DEPTOR, DERL1, DHX36, DMAC2, DMPK, DNAH11, DNAH5, DNAH7, DNAJB2, DNAJC8, DNM2, DNMT1, DOCK7, DOK3, DPRX, DUSP16, DYNC1H1, DYNC2I1, EBF2, EEF2, EFCAB13, EFHC2, EFNA4, EHF, EIF1, EIF1AX, EIF2B1, ELF1, ELFN2, ELL, EMILIN3, EP300, EPHA1, ERC1, ESX1, EXO1, FAM151A, FAM169A, FAM170A, FAM234B, FAM47A, FAT4, FCER1G, FCGBP, FCGR2A, FCHSD2, FCMR, FDPS, FGF11, FGF3, FGFR2, FHIT, FLG, FLVCR1, FMNL3, FMO3, FOXI1, FREM1, FSTL4, FZD1, G3BP1, GAB2, GABPB1, GABRE, GABRG2, GAL3ST2, GALNT2, GDPD2, GET4, GGT5, GH2, GJB5, GLDN, GLI2, GOLGB1, GOT1, GPANK1, GPD1L, GPR135, GPR84, GPRIN2, GRIK3, GRIN1, GRIN2B, GRIP2, GRM3, GSTA2, HAPLN4, HDAC4, HNRNPA2B1, HOXB2, HPR, HS3ST4, HTR1E, HTT, HYDIN, HYKK, IARS2, IGFBP4, IL16, IMP4, INMT, INSRR, INTS14, INTS8, IPO9, IQSEC2, IRGC, ISG20, ITGAM, ITGB2, ITGB5, JAKMIP1, JAKMIP3, JMJD1C, JRK, JSRP1, KANSL1, KAT6B, KCNA3, KCNH1, KCNQ3, KCNQ5, KCTD10, KDM1B, KDM5B, KHNYN, KIF13A, KIF1A, KIF26A, KIF2B, KIF6, KLF12, KLHDC7A, KLHDC8A, KLK8, KRABD3, KRT7, KRT8, KRT81, KRT85, KRTAP1-5, KRTAP10-11, LAMC2, LAPTM4A, LASP1, LCE2D, LCE3A, LCOR, LDB3, LOXL1, LPO, LRFN5, LRP2BP, LRP4, LRP5, LRRC52, LRRK2, LRRN1, LRRTM1, LTBP1, LUC7L2, LYRM2, LYST, MAGEB6, MAP2K1, MAP3K12, MATN1, MAX, MED1, MET, METTL14, MGAT5B, MICU2, MLIP, MMP14, MOCOS, MPPED1, MRPL28, MRS2, MSANTD3, MTCL3, MTG2, MTMR11, MTMR3, MTR, MTSS1, MYH11, MYLK, MYO10, MYO1F, NCAPG, NCAPH2, NCF1, NCKAP5L, NECAP1, NECTIN4, NEGR1, NEU4, NEXMIF, NFAM1, NFIX, NIBAN1, NIPAL1, NISCH, NLRP1, NOS1, NOTCH3, NPHP1, NRP2, NSA2, NUAK1, NUAK2, NUP98, NYAP1, OBSCN, OFD1, OR10AG1, OR2C3, OR4S2, OR51B6, OR52R1, OR5AC2, OR6Y1, OR8B2, OSBP2, OSGIN1, OTOP1, PACSIN2, PAFAH1B1, PANX2, PARP1, PATJ, PCDH19, PCDHA1, PCDHA10, PCDHB10, PCDHB14, PCDHB4, PCDHGA4, PCMTD1, PCNX2, PCYOX1L, PDE10A, PEG3, PENK, PER1, PEX1, PGA3, PHKG1, PI4KB, PIK3C2A, PIK3CA, PIK3CG, PILRB, PIMREG, PINK1, PLEKHG1, POLR1B, POLR3A, POLRMT, POTEH, PPARGC1B, PPEF2, PPIG, PPP1R13L, PPP2R1A, PPP4C, PRRX2, PSMG1, PTCH1, PTCHD3, PTEN, PTPRH, PTPRN2, PTX4, PZP, RADIL, RARS1, RASA1, RBL2, RBM25, RBM47, RBPJL, RCL1, RELCH, REV3L, RFPL3, RFTN1, RFX1, RHOC, RIT1, RNF40, RPE, RPL3L, RPRD2, RPS15, RUFY3, RUSC1, RYR2, SACK1B, SALL1, SAP30L, SBDS, SCN2A, SCPEP1, SCUBE3, SDHA, SEC61G, SECISBP2L, SEL1L, SEL1L2, SEZ6L2, SF3B6, SFMBT2, SGSH, SGSM3, SH2D1B, SH3TC1, SH3TC2, SHC2, SHOX2, SIRAL1, SIRPG, SIX2, SLC12A9, SLC16A6, SLC17A6, SLC17A8, SLC18A2, SLC22A13, SLC24A4, SLC25A41, SLC2A7, SLC36A1, SLC4A3, SLC5A4, SLC9A6, SLC9C2, SLIT3, SLITRK2, SMARCA1, SMURF2, SNAP25, SNX17, SOX11, SOX7, SPATC1, SPTA1, SPTBN5, SRSF4, SSC4D, ST8SIA3, ST8SIA4, STAB2, STAG2, STAP1, STIL, STRA8, SUCLA2, SUSD4, SV2B, SYNM, SYT6, TAF1, TAF6, TAFA2, TAGLN2, TBC1D23, TBL1X, TBX19, TCERG1, TET1, TEX11, THBS3, TLE3, TLK2, TLR5, TMC3, TMEM132A, TMEM187, TMEM214, TMPRSS2, TNFRSF25, TNNT2, TNPO3, TNRC18, TRIB2, TRIM7, TROAP, TRPM3, TRRAP, TRUB2, TTC7A, TTLL7, TTN, TXNL4A, UBASH3B, UBE2A, UBR4, UBR5, UGT2B10, UNC5D, USH2A, USP17L2, USP36, USP50, UTP14A, VAV1, VEPH1, VHLL, VPS13D, VPS4B, WDR19, WDR35, WDR6, WDR62, WDR70, WEE2, WFDC3, WNK4, WWC2, XPR1, XRCC5, YAP1, YTHDF2, ZBTB16, ZBTB33, ZC3H12B, ZC3H4, ZEB1, ZFP3, ZFP42, ZNF169, ZNF236, ZNF267, ZNF282, ZNF382, ZNF398, ZNF460, ZNF512B, ZNF536, ZNF587, ZNF592, ZP1, ZSCAN5B
